Source: Rummagene, which extracts columns of genes from supplementary tables. Genes are given as human symbols even where the study used another organism, and not in the table's order.

Genes (1388): SLC12A8, STX1A, ZDHHC24, CA13, SCG3, NPIPB9, VPREB3, AK5, NPIPB7, CCDC88B, PGAM5, MTG2, RCVRN, PCDHA6, FAM81A, PPP1CB, VIM, ECE2, VTA1, RRP12, SCGB3A1, TMEM8B, KIAA1586, GRWD1, TTC3, GSTO2, TPSB2, LCP2, PCDHB2, ACP6, ALS2CL, C4orf36, ANXA11, ADAMTS17, PRSS16, EFCAB13, RBM23, PLTP, ZNF385C, PRKAR1B, DRC11, LPAR3, CHRM2, ZNF286A, ARHGEF19, METTL21C, PROM2, MED28, LETMD1, ATP6V0E2, HK1, CAPZA1, TMEM259, S100A13, SFRP5, SLC43A1, PRSS3, ZC2HC1C, METAP1D, CTTNBP2, COL28A1, CLDN1, XRCC5, SH2D7, ODF2L, COX6A1, EIF2D, SPON2, C3orf52, FBXO16, SNX27, COMMD7, POMGNT2, TRIP4, LEMD2, ZSCAN16, SUSD2, ACADS, LEFTY1, GOSR1, RNASEH2C, EXOSC3, PLEKHD1, SOD3, KLRC3, DPYSL5, BKGD, A2ML1, STX4, SLC39A10, BEND6, RPL7L1, CDHR1, KLHL35, ZNF697, LCN15, RPS6KB2, RALB, NUTM2E, RAD51C, RNASEK, SUMF2, LEPR, METTL2B, IPCEF1, LRRC8B, APOC3, CTSC, PROCR, IGFBP7, AS3MT, CTNNB1, MLYCD, RILPL2, RALGAPA1, IFT74, RABGAP1L, PGAP1, RAD50, PACRG, ENDOG, HEXB, PRSS36, JAKMIP3, TBC1D9, AFF3, NDUFAF1, DSG2, SERBP1, PRPSAP1, MEDAG, MXRA7, RRBP1, GOLGA7, NSG1, GPA33, MYO5A, METTL13, ZBTB32, APOL2, LY6D, TESK2, BHMT2, TOP6BL, SLC39A13, NEK5, MAPK9, SCRN2, SPATA6, PRKRIP1, SEC61G, IL18R1, ALKBH3, GPC1, TMEM116, WFIKKN1, GIPC1, ESYT3, C1orf146, METTL4, TTC23, PSMG4, PRSS56, ANAPC13, ZNF253, MAN2C1, ZNF669, FBXO44, IFT46, UVSSA, DDX51, RALGPS2, INCA1, WDR41, THUMPD3, MAST3, ZNF507, CCDC78, SRRM5, MSH4, MGAT5, SFI1, ZFAND2A, ELAC2, PROM1, ASTE1, RFWD3, HELLS, IGHMBP2, SFTPC, MCOLN3, NAALAD2, BROX, FURIN, STON1, POLR3H, GGCT, TRIOBP, NPSR1, SLC13A3, COX6B1, VPS16, FLNC, STARD6, PHACTR4, PITPNM3, CORO2A, GALM, SF3B2, RHBDL3, MYO9B, SNAP29, TRMT44, MPHOSPH10, KRI1, PRRT3, JAM2, TULP3, NPC1, UCHL3, PIF1, CPS1, CASP8, ERMP1, SNX32, GLIPR1, SCAMP2, PRDM8, NMNAT3, BCR, CERS5, SIRT5, EIF2AK3, AP3D1, GHRL, CHRM5, ATIC, OBSL1, BCO2, COG4, CD6, SUSD1, OCIAD1, MRGPRF, MED24, PLEKHA2, NRSN1, LDLRAP1, CCBE1, PPP2R1B, GLIPR1L2, ARMC9, LIG1, TIPE3, CEP89, CCDC174, MMRN1, ZNF200, ENTPD3, RPL11, GSTZ1, HTR3B, CCDC90B, FAM181B, DIS3L, MCUR1, NFATC3, ZYG11B, MTR, KLRC1, NUP93, KCNJ14, SNX14, ATG10, TXNRD3, PIK3C3, ZNF765, ABCB8, CPVL, RAPGEFL1, CLEC4F, PTPN6, ITGA3, ST7L, DCST2, DESI1, PIGN, GRM1, EVA1B, ADAMTSL3, CRCP, ITIH4, ATP2A1, LRRC2, ROPN1B, TXN2, HPR, ACAA1, INCENP, C6orf163, GLO1, BTN3A2, PEX11G, FAHD1, ADCK2, PEX10, OSBPL3, RIC8A, ESPNL, SPEF2, SRSF12, CCDC77, CD40, REPS1, DDX42, CDRT4, KRT80, SLC38A8, GALNTL5, LYRM2, SLC61A1, TCP10L, CEP164, TMPRSS5, TPPP, ASTN1, CDC25B, CCDC82, PSMF1, TTC38, ERV3-1, C1QTNF6, PBLD, ANAPC4, RPIA, TRIO, RAB11FIP1, LTK, P4HTM, CBL, SPG21, FAM193B, MORN3, PCDHA9, AGAP9, ARFGAP3, PHYHD1, NBN, PRDM15, TPD52L1, IQCB1, RPS26, MMP14, NMRK1, CCDC102A, CLGN, SLC46A2, CIDEA, PEBP1, DMTN, MANF, MIPEP, VRK3, LEFTY2, DTWD1, GNPDA2, NPEPL1, KLRC2, PEX5, ZNF611, CCDC15, NIN, CYP2A6, METTL18, AMPD3, ZNF680, SMARCAL1, POMT1, ALS2, SERPINI1, NEK1, BHLHA15, CALCR, ZFP69B, LNPEP, TNFRSF10C, PRKG1, NPRL3, CAPN9, FAM167A, MYO15A, TRIM13, FOXN2, AKAP8, KRTAP5-7, FIBP, MAPK3, FAM153A, SFMBT1, RBM43, ZFP90, RPAP1, SYT6, RIPK3, KDSR, SREBF2, C16orf95, C4orf33, COMMD9, BARD1, TMEM167A, RCBTB1, WBP2, RHPN2, ACKR3, L3MBTL2, GPAT2, ARL9, CYP4F3, QPCT, PRSS27, ADAM15, IGFL2, SNRNP27, IREB2, AGAP5, NPTX2, IL36R, PSMD13, FLVCR1, CEP63, ATP6V1E2, METTL16, DPF2, CDKN1A, WDR88, TMEM128, IRGQ, SMTNL1, NUDT2, WWOX, B4GALT7, NUTM2A, RPL9, DDX11, ZNF415, KLC3, PTRH1, UNC13D, CRYL1, TAS2R4, NLRC3, NFASC, KCNH6, PLB1, PKD2, DNAJC10, SLC9D1, LSP1, WDSUB1, FTO, SNX16, POLE3, RPTOR, SMIM8, TMEM245, PLSCR1, PPP3CC, PRMT1, GMPPB, PRKCA, SLC35G1, HEXA, TTLL3, ALG12, MAP1B, ZNF528, VAMP2, CNRIP1, MRPL23, SCN1A, STAP2, GALNT3, ATG14, MT1E, ZMIZ2, ZGLP1, CNGA4, ZMYND15, EPB41L5, LMO7, COX16, LBR, ZNF514, MRPS31, CCDC71, PODN, ADAMTS19, JMJD8, MATN2, NUCLEOLIN, AP1M2, HINFP, KDM1A, MAVS, ZNF596, SIGIRR, ZNF443, MUL1, VIT, SUSD5, SZT2, CYP4V2, AFG2B, NWD1, RASGRP3, CHCHD5, TCTN2, OAF, NME6, ZWILCH, NOS1, ARNT, GDI2, ZP3, VGF, INTS10, KRT81, NUP50, PDZRN4, AKR1C1, SNRPE, WRNIP1, PCDHGA2, IER2, LHPP, SLC39A8, LRRC61, CBLN3, PSMG1, NMUR1, PGM2, PPM1M, NCKIPSD, NUDT14, INO80E, BAALC, ZNF738, SRXN1, FASTK, VSIG2, SLC4A11, PNPLA7, PTPRU, ACOT2, DRC2, IQGAP1, WARS2, LCNL1, INA, DIAPH3, ZNF257, SPCS1, ITGA8, LYRM9, ASCC3, HRNR, CENPK, PIWIL2, SEC22C, MAN1B1, MRS2, KLB, MCPH1, RELN, ZNF835, PDE6D, NIPSNAP3A, C1orf50, RIPK1, PPWD1, TTLL1, ZFYVE19, SIRAL2, CDK5RAP3, PCDHA7, ZNF454, SCN7A, LSM5, PAQR3, SLC26A8, IMP3, MTRR, IMPA1, GRK4, DCAKD, MEIS3, ADPRM, DNLZ, ALOX15, NFRKB, AIDA, RSPH3, RPA2, DPP7, HMGXB3, HSD17B6, DSC1, POSTN, LAMC2, SLFN5, PISD, DCBLD1, PPHLN1, IGFBP6, GPR83, PEAK1, EPHA8, BAK1, TXNDC15, DHRS12, MGMT, ZBTB40, ICA1L, CYB5R3, METTL22, C1QBP, C3orf70, CDC42SE2, SOX6, FBXL18, TNFRSF13C, LRRC43, ZNF649, ZBTB1, THAP3, NUDC, SCIN, SAV1, GANC, GLYATL2, ZNF786, TMTC3, ARL17A, CCT7, CAPN2, CHCHD2, TMED2, FAM47E, CCDC169, URB1, HSD17B1, RHOBTB1, NRIP2, RAD9A, POLR2B, MMAA, SLC6A7, TSNARE1, AACS, PCCB, MCM8, FMO4, NBL1, ACAP1, GDF7, SCD5, SIRT3, WDR36, TMEM163, FKBP1A, LACTB2, ZSCAN29, KPNA1, TEKT3, SDHB, RBM6, RNASE4, CCDC158, MRPL40, SNAP47, GPR108, CNOT7, ZKSCAN3, NIT2, DUS3L, ID4, ANKRD23, NUTM2B, DPY19L2, FZD6, ZNF496, METTL6, PPIB, CCDC157, CHIT1, CLTCL1, BBS1, KIF17, RHOD, GPR88, GDPGP1, RHD, HSD17B7, PROB1, DNAH1, MBLAC1, KRTAP5-10, TTLL6, IRAK2, SIRT6, CHRNA5, MARK3, SETD9, ZDHHC6, TRPM3, COBLL1, GPATCH2L, SPDL1, PPP1R12C, ZNF124, MDGA1, PGPEP1L, MDK, CTSF, MAN1A2, GSTO1, FAM20B, FTSJ3, SKAP2, SPINT2, PCDHA2, SHISA3, PRIM1, STYXL1, SMG5, CENPL, TIMM44, LIG3, GSG1, RNF213, SOCS5, FBXO7, IFT57, LRRC37A3, ZNF667, CDC25A, LRRIQ3, IL33R, FABP3, MTMR6, CNKSR1, PAH, TUBA3D, PNPLA5, RRP15, PIGQ, BET1L, ANKRD29, RADIL, MUC5B, FSTL4, ZC3H6, PPP4R1, ACOT4, BNIP1, MAGEF1, GEMIN2, MKNK1, ACOT6, PARP14, MRPL19, FREM2, ADCK1, CHLSN, RBPMS2, ZNF577, P2RX6, IAH1, GSTM3, SOHLH2, PHIP, TBC1D31, VCL, TPM2, PIGF, SLC25A39, CEP120, HBE1, LYSMD4, TNFRSF11A, AARSD1, GTF2A1L, PMS2, SPMIP5, BIVM, BMP8B, PSTPIP1, TMEM258, RHOV, OCEL1, SLC38A7, NKAIN1, PXMP4, LRP12, TOMM7, ANAPC7, STAT6, NPM3, BIRC7, RAVER1, ERAP1, EGFR, WNT10B, ZMAT2, GLT8D2, ASB8, DAPK2, SLC1A7, CTPS1, VAPB, MAP3K1, CLRN3, PDCD5, FAHD2B, ADRA1D, LAT, SLC48A1, UBAC1, FAM178B, POFUT3, ARHGAP25, SLC27A6, ZNF500, GALNT10, CKAP2, VPS39, PPP2R2B, TMEM63B, DUSP6, CDCA3, DCUN1D2, SLC22A3, EFR3A, GBP3, MRPS7, TTC32, TTLL5, HSD11B2, ITPRIPL1, SNF8, PLEKHA6, MCHR1, MEN1, PKDREJ, DHRS4L2, ZNF208, TRDMT1, FBXW12, AXIN1, KCNN3, SLC38A9, GORAB, DISP2, DRC8, RMDN3, STXBP5, GLE1, EXT2, MAPK7, ACOT1, NOL6, MEST, WDR55, RNF149, CLEC1A, ARHGAP28, TMEM81, TYW3, EFCAB5, SLC5A4, CR1, C15orf40, ALPK3, PLAC9, PPCDC, WDR18, PCDHA8, CPSF4, DHRS1, TTC1, AP1M1, CRYZ, FUZ, TIMD4, TRIB3, DLG1, TMUB1, PACSIN2, UBAP2, MFN2, CREB3L4, TRIM47, GGCX, IL17RC, CHMP3, SNRNP25, IBSP, SUCLG2, SOSTDC1, DPH1, ZKSCAN8, SIL1, NOL10, C8orf58, FOCAD, MDH1B, TNFAIP2, RPGRIP1L, IPO8, ROGDI, MNMIP1, OBSCN, KRR1, TRMT61B, SUPT3H, CAPS2, EPCAM, ME3, FOXE3, ZNF391, STARD10, ICMT, ARV1, VWA5B2, PPP2R3C, MKRN2, FCHO1, PDPN, ZNF462, MIB1, ANKHD1, GSS, SUPT6H, FBXO36, LIMK2, KRT6C, RBAK, TSPYL6, LRRC46, PEX6, NEIL2, HTATIP2, SHD, EBF3, CNTN5, GPATCH2, OTUD3, RPP25L, RLN2, SEPHS1, MAMSTR, EPHB1, AQP7, SLC30A9, RPS8, HNF4A, CCDC8, GIGYF1, SFXN4, TBC1D2, TSPAN15, CCDC3, MAEL, FPGT, TTC27, PPIL3, TTC39B, AARD, RGMB, HYKK, NLRP1, MYH3, ESRP1, HSD17B12, ZNF471, CBS, ENKUR, BLOC1S2, BTBD3, THEM6, POU2F2, AK8, TCP11L1, SHCBP1, POM121, LYLDT1, SPAG7, CENPP, HAAO, UST, SMAD9, FBXO48, NRG3, NUAK1, CLEC4M, KLHL24, RASA4, PCDHA10, RHOT2, ZC3H7B, NTPCR, ENOSF1, PRRX1, ENPP4, CYP1A1, C15orf61, GNL3, TMEM106C, CHRNA4, KNOP1, SUMF1, LSG1, TEKT4, STXBP6, KIF21B, UCP2, GFER, MLST8, AKR7A2, PACRGL, GLRX5, SETD4, RAD54L, SEC61A2, DDHD1, GNG12, GPAA1, TPMT, ASB5, LINGO1, CIB2, PHLDB3, ST8SIA5, PRRT4, NUDT13, LURAP1L, MTMR9, UQCC1, E2F5, IL17REL, FTCDNL1, ACTMAP, ACCS, IL1R2, SH3BGRL2, AMT, KCNN4, TEN1, ICA1, KLHDC4, ABHD6, TMED6, NPR2, LYPD5, TCTN3, WSCD2, CTSB, SEC23IP, AARS2, APIP, CAPS, CRIPTO, USP36, ALDH5A1, ADPRH, FAM53B, LRRC1, ATP6V1C2, PSMD9, MED17, FKBP11, NELFCD, TMEM242, COPA, GNMT, TMED4, ADH5, HAGH, PCDHA12, DTD2, SLC25A34, BTBD9, TXNL4B, HAPLN3, FRMPD2, EIF4E, ALKBH5, THBS2, DCAF7, RBM20, POGLUT1, UBAP1, CHRNE, WNT2B, OIP5, TMEM150C, NSUN6, SLC25A51, EBI3, AK2, XPO4, DDX31, MAPDA, TNNI3K, RNF185, SUOX, TUBA1C, KCNG4, TMBIM1, ATOX1, CYP26C1, SEC31B, WBP2NL, KRABD2, MOK, MRPL39, EFCAB7, DEMA1, SPATA20, MARVELD3, DNAJC1, TAF1A, MEI1, CIB1, TSLP, IFI35, CNNM2, PRPH2, LRP2BP, TIGD6, ENDOU, HBS1L, COTL1, CSDC2, MAP1LC3A, ADAMTS14, NEK10, CYP2C8, PINLYP, VSX2, KIAA1671, PGGT1B, HNRNPA1L2, DNAH5, LPIN2, HIP1R, BID, GPR160, ARHGDIB, CAMK4, NBPF1, DSN1, TOM1L2, C12orf43, KCNJ6, CA5A, PCDHA13, VWA8, NCEH1, SYCE1L, MROH7, CERS3, TMEM237, TTC14, GUCY2D, MRPS15, ULK4, GOLGA6L4, ZNF202, ZNF184, PKD2L1, NRIP3, SPATA13, BMPER, PRMT6, EXOC4, ATF4, PPP3R1, DUS2, TRMT61A, CD72, COMMD2, SCAP, BTN2A2, SLC25A32, KIAA0513, SLC35C1, GPR153, NAPG, HPS4, HEATR3, RPS27L, IFT52, SMOC2, TSPAN11, ALLC, RAB8B, PRR12, RAB6C, KIF12, MKRN3, ALDOB, DRG2, EBPL, CYP4F12, YTHDC2, RANBP10, GPATCH4, CCDC170, POLR1A, PCDHGB3, STARD5, ZFAND5, BEST3, DCDC2, SEL1L3, CTNNA1, APCDD1, ZNF322, SAR1A, B4GALNT4, PNPO, GRIA4, ETAA1, MKLN1, OPA1, HAUS2, GPR55, CNOT8, KCNIP3, RGPD3, CENPM, MORN1, RASGEF1C, UTP18, MRAP2, LDHC, LNX1, PNPLA2, HABP4, AGMAT, RCHY1, SLC25A12, SCUBE1, LPIN3, CRABP1, MED10, MAP3K2, SNUPN, TBL2, ARL4D, GSTM2, STRA6, IP6K2, PSMC3IP, SAYSD1, PDLIM4, MYCBPAP, BAIAP3, MAPK8IP1, PFAS, MCHR2, VSTM5, SUCNR1, SCARA3, ODF1, PAX8, GUCA1B, ACSS3, SEC23B, AK9, HSD17B13, HBQ1, PRDM5, TST, H6PD, KLRC4, PTBP2, HYAL3, TRIM29, CNN3, PWP2, ZFAND1, SMIM22, GXYLT2, AP3B2, EIF4EBP3, TEX30, FBN2, SNX24, DHFR, TBC1D22A, RPL31, ERMAP, ARK2C, PTGR2, BCAS4, PDZD8, XPNPEP1, MFN1, BLOC1S3, COL2A1, MADD, TMEM181, CA9, CTDNEP1, RNF121, MCOLN2, CALR, BRIP1, CD276, AVPI1, PILRB, BBS7, RRP7A, SLC27A2, DOK7, ARTN, ADD3, CIMIP5, PRKD2, NDUFAF4, NEU3, LRP10, KRT83, SHMT1, TACC3, GRAMD1A, ANKRD18A, PXMP2, IL20RA, BDH2, PRSS54, TMOD4, GEMIN7, RPL12, RRM1, RNF141, TNIP2, DDX59, RNASEL, CCDC116, PSMA6, NT5C3B, GNLY, FAM89A, DYNLL2, NME7, PSCA, COMMD4, GFRA4, RP9, MRPL28, AHI1, NT5M, SCCPDH, CACNG6, TEX14, TRIM68, ENGASE, VSIG8, BATF3, GTPBP10, DAPK1, CLEC18A, GOPC, ALDH2, ZDHHC1, GBP7, ZNF589, CARS2, FAHD2A, CTSS, PPP1R21, APOBEC3G, FBLN5, SERPINB1
Column: 13073_2023_1248_MOESM4_ESM.xlsx-S2_prioritized_schizophrenia_bu-TG
Caption: SNPs, genes, and links. Our model was able to prioritize SCZ-related genes like CBS [9**4**]  Additional file 4. Prioritized bulk transcription factors to genes and SNPs to gene links for schizophrenia

Genes (250): RCBTB1, EMC3, SLC12A8, SCRN2, BTBD2, PYGB, MRPL18, RITA1, LRSAM1, FAM81A, QTMAN, NKTR, ITGAX, RALGPS1, DIS3L, TRPM7, SLC2A13, GPSM2, XBP1, CFAP61, PDHX, KCNH1, LAMTOR5, ERC2, PLXNA2, VTA1, ERAP2, BOD1, SLC9B1, FAM47E, HMG20A, CDC42BPA, RAB29, POMT1, KRR1, ZNF184, APBB2, TCF7L1, CDK9, NARS2, ZCCHC4, TAX1BP1, DPYS, IK, APH1B, NQO1, PCM1, SNAPC5, APCDD1, LONP2, NUDT2, ARHGAP21, NRSN1, LRRC37B, SPATA6L, ADRA1D, NPM3, YIPF1, KLHL32, TRAPPC6B, PUS10, NBPF1, BEST1, MEF2A, BTN2A1, GPR83, CPNE4, AMZ2, RAB30, TRIM9, CHGA, TXNL1, COG5, ZNF79, SH3RF2, COX17, ATP9B, UMPS, NOP56, LDLRAP1, DBT, PRICKLE1, LRRK2, POU6F2, ABHD8, IFIT5, HADHB, TNKS, RIC8A, METTL22, OSBPL1A, NELFCD, FMNL3, ZBTB35, SLC38A9, RPL12, LYSMD4, ACOT13, ST7L, ARL14EP, TMTC3, CENPE, GRIN3A, LSM11, FASTK, SPPL2A, SLC22A23, SNX18, ADRA1A, RASGEF1B, FMN1, CDH23, SLU7, KIF17, ANKH, LRFN5, PSMG4, SLC17A6, PIK3C2B, AP2B1, TOM1L2, DGKH, NCOA7, ZBED11, DHX30, EFCAB13, ZMAT2, SEMA6A, FOSL2, COPE, DNM1, ZIC4, ACOX3, FBXL7, STAM2, CCP110, PRUNE2, LGMN, NMRK1, TRUB1, NDUFA2, TRABD2A, PLEKHH2, DNTTIP1, SMAD2, KRI1, HTATIP2, CDC42EP3, SRA1, LACTB, ZNF721, CACUL1, ME3, LSM8, CNTN4, PDIA6, SH3RF1, B3GAT2, SIPA1, CDKN2D, ZFYVE16, NADK2, PLA2G15, EIF4E, SCARB2, LHPP, SDSL, PREX1, SNX1, REV3L, ADCY3, DDX52, COLGALT2, CTNNA1, SH2D3C, ITPR2, UBE2L6, RPL10A, TMEM200A, LYRM4, ACBD6, UBXN2B, DENND4A, ARHGEF3, PLB1, MLH3, AFG2A, RLF, MYH9, MYO5A, ANAPC1, AP3B1, DDX20, MPZL1, MERTK, CDKAL1, ABHD12, FGF1, DCP2, NRXN2, ATP11B, CTSO, RASAL2, CHL1, PEBP4, SYNRG, ERICH1, TRIM13, TBC1D1, NUP205, DNAJC6, INTS10, ST3GAL1, B3GLCT, WDR73, RPL23A, DLST, SWAP70, COPS8, ATP10D, GRK4, ADCK1, DCLK2, CPE, DFFB, NT5DC2, PPT1, CCDC82, BRK1, SLC39A13, TCP1, HEY2, STAMBP, LRRFIP2, CIB2, CC2D2A, SOWAHA, EML6, OSBPL6, KIF1B, PLEKHA2, MTURN, SPCS1, IL4R, L3HYPDH, STARD13, DGKB, DIRAS1, EIF2AK1, ATP6V0E2
Column: 13073_2023_1248_MOESM9_ESM.xlsx-Sheet1-TG
Caption: genes and SNPs for each cell type is available in Additional files 8 and **9**  Additional file 9. Prioritized cell-type transcription factors to genes and SNPs to gene links for schizophrenia

Genes (353): TMEM132D, ACTR3B, KIAA1217, TUBB2A, FUT3, ANTXR2, NAPB, ARMC9, HTR1A, TTC23, AFF1, DSCC1, DDX25, PHF20, ASCL1, TSPO, DNM1L, ENO3, CNTN5, BCKDK, WDR12, GIPR, HDDC3, PODXL2, RIMBP2, FAM181B, MAP4K4, IL15, NUDCD3, ADAMTSL5, MYBPC2, PRKCH, TMED4, AKIRIN2, RAB36, ACTA1, ALDH5A1, SYNM, FOXO1, TAF4B, NUAK1, TMEM121, KIF1C, NRSN1, RPAIN, TSPAN11, YLPM1, SLC52A3, TPRG1L, ZNF438, SLC35H1, APLP2, VRK1, CTF1, TSPYL4, CLDN5, POLD1, PNMA1, CLASRP, ARRDC2, VAV3, KCNB2, MAFB, SV2B, MYO9B, SLC25A22, CHCHD6, GLI2, CBLN1, ATOH8, FES, NDRG3, CDH22, CAPS, GCNT4, CRTC3, LEFTY1, VPS33B, TYRP1, TLE4, OSCP1, FOXC2, PSMD13, AIFM3, ZNF423, YPEL1, CLSPN, ABCA7, CLMN, ADCYAP1, HOOK3, PTCD3, APMAP, ABCC12, CREG2, ADAM33, CMIP, SLC4A2, THNSL1, TCF7L1, SPEF1, TMEM232, TTC23L, IKBKB, FAM177A1, NAP1L5, SLC12A8, LINGO3, EXOSC1, SLITRK1, PSMD1, L3MBTL1, RFX8, SAMD12, PABPC1L, TOX2, FAM110C, NDUFS6, ZMAT4, AP3M2, CCSAP, VMA22, CERS4, RIMS1, CDON, DSN1, MIS18BP1, KCNH5, MYOM1, GZMM, USP14, PKNOX2, SYNE3, GDPGP1, ZHX3, MSANTD1, PDLIM2, LSM4, KLHL28, POP4, MNMIP1, RNF150, LRRTM1, TSPYL1, HPSE2, RPUSD4, EVL, CHID1, CD151, SMYD3, REEP1, PPM1N, UBE2E2, GARIN5A, LDLRAD3, PKP3, REEP6, RUNDC3B, LRRC28, YES1, DBT, SERPINB6, SPRED3, AP2A1, PGF, PPP1R13L, ITPKB, MXD4, FLI1, RFX2, CACNA1E, MCAT, HTT, PIGH, NFIC, FBXL7, FBN3, SULT4A1, SPINT2, NFS1, COL25A1, COL8A2, CCDC85C, PARD3B, PLAA, ARHGEF40, COBL, CD200, GLUL, STX1B, CENPB, SLC41A3, MORN4, MOB3A, RIN3, CAND2, UTP15, EYA2, BCL7C, EHBP1, MYL7, MCM2, KIAA0753, ENOSF1, NQO2, GEN1, MVB12A, CCBE1, CACNA1G, SLC16A14, UNC13A, PAK4, C17orf107, C8orf58, LMTK2, CAMK2D, IFT52, WDPCP, IER5, ANKRD40, KBTBD8, SLC4A11, PITPNM3, ZNF398, LYNX1, TCTN3, P2RX6, ANGPT2, B3GALT1, PLEKHF1, LRRC39, CEND1, GSR, MED29, EVA1B, NPC2, TRIP10, ACADSB, CHRNA6, SMAP1, RPL15, A4GALT, CAMK4, ADRA1D, ICA1L, ZMYND8, CROT, TFAP2E, TOP3B, SIRPB1, C6orf62, NREP, CLEC4G, FOXF1, TERF1, MTPAP, TLN2, OLFM4, GJA4, TCF3, NOVA2, TMEM63A, ENC1, MEX3B, PYDC1, GRM1, RNF130, CA10, GALNT11, FOXC1, THSD1, ALDH1L2, WDR25, CENPM, TOLLIP, PRKAR1B, KHDRBS2, CPAMD8, MPPED1, GLT1D1, IMP4, NELL1, MPV17L2, GRP, TGIF1, KLF15, PHYHIP, ABI2, TMEFF1, ARHGAP32, CCDC15, C20orf202, ACP1, GPER1, RNF170, NLRP1, KCNAB2, SERHL2, PSMG4, ZNF18, ACOT4, NCDN, LSM3, SIN3B, FRAT2, SORBS2, PHKG2, MAL2, RDH12, CCAR2, GPR4, ELF1, TMEM130, RBM43, SERINC3, ANKRD42, PI4KA, WDR86, WSCD1, PNRC1, CLPTM1, ZNF334, PCDH8, ZNF385D, MYCBPAP, CLDND2, DLGAP1, NFKBIA, CIB1, DCDC2, UGP2, IQGAP1, EPB41L3, GFRA2, RAB3A, GPR108, ADAT3, VASP, AMER3, TTC5, CLUL1, CYP46A1, RNF181, RAD1, NKPD1, SIGLEC11, SMAD7, DMTN, LONP2, FURIN, FOXF2, BMP1, POLDIP3
Column: 13073_2023_1248_MOESM6_ESM.xlsx-Sheet1-tgs
Caption: prioritized SNPs and TFs with prioritized links to the genes (Fig. 3E, Additional file **6**)  Additional file 6. Prioritized transcription factors to genes and SNPs to gene links for cognitive impairment phenotype in Alzheimer’s disease

Paper: PMC10617196
